Source: Rummagene, which extracts columns of genes from supplementary tables. Genes are given as human symbols even where the study used another organism, and not in the table's order.

Genes (12): AFF2 AUTS2 BCL2 MECP2 NLGN3 NRXN1 OXTR RELN RORA SLC6A4 SOX7 UBE3A
Column: main.nxml--Gene_protein
Caption: AFF2, SLC6A4, RORA, NRXN1, AUTS2, RELN, and SHANK3 related to ASD have been identified (**Table 1**)  Examples of epigenetically regulated genes/proteins associated with ASDEn2Shank3RELNRORANLGN3UBE3ABCL2OXTRSLC6A4GABANRXN1AUTS2AFF2MECP2SOX7

Paper: PMC7848646
